Paper: PMC10996728
Source: Rummagene, which extracts columns of genes from supplementary tables. Genes are given as human symbols even where the study used another organism, and not in the table's order.

Column: nihpp-2024.03.22.24304633v1.nxml-Table_2-Gene_s_Affected
Genes (14): AFF3 AFF4 ALS2 CSNK2B GNB2 HCFC1 HNRNPU MCF2 NOTCH3 NRXN1 PHOX2B SCN1A SHANK3 ZBTB20

Column: media-2.pdf-22-AFF2
Genes (36): AFF3 AR ARX ATN1 ATXN1 ATXN10 ATXN2 ATXN3 ATXN7 ATXN8 BCLAF3 BEAN1 CACNA1A CBL CNBP COMP CSTB DIP2B DMPK EIF4A3 FMR1 FOXL2 FRA10AC1 FXN GIPC1 GLS HOXA13 HOXD13 HTT JPH3 KCNIP4 LRP12 MARCHF6 MED12 MUSK NOP56

Column: media-2.pdf-24-NOTCH2NLA
Genes (24): NOTCH2NLC PABPN1 PHOX2B PPP2R2B PRDM12 PRNP RAPGEF2 RFC1 RUNX2 SAMD12 SOX3 STARD7 TBP TCF4 TMEM185A TNRC6A TRIO VWA1 XYLT1 YEATS2 ZDHHC14 ZFHX3 ZIC2 ZNF713
